Paper: PMC2716680
Source: Rummagene, which extracts columns of genes from supplementary tables. Genes are given as human symbols even where the study used another organism, and not in the table's order.

Column: bmi-2009-001.nxml--Identity
Caption: gel electrophoresis. All primer sequences, their amplicon size and annealing temperatures are illustrated in **Table 1**  List of used primer pairs, showing the length of the amplicon (nt), the melt temperature (Tm in °C) and the accession number of the sequenceSRD5A1SRD5A2GHRIGF1RFGF2KGF/FGF7FasRbcl2Caspase 8ARUBQGAPDHACTB
Genes (8): FGF2 IGF1R ACTB SRD5A1 AR SRD5A2 GHR GAPDH
